Gene lists read by software from the paper's tables and supplementary files (Rummagene). Names were converted to human gene symbols, whatever the organism studied; row order is not kept.

Genes (83): GPX4, MGST3, CCL5, GSTP1, SELENOS, PNKP, TXN, MB, NUDT1, B2M, CCS, TXNRD1, NQO1, AOX1, BNIP3, RNF7, RPLP0, NOS2, HPRT1, GCLM, LPO, PRDX2, GSR, HSPA1A, OXSR1, TXNRD2, SOD3, EPHX2, ATOX1, SELENOP, GPX5, GAPDH, NOX5, DUSP1, ALB, CYBB, UCP2, OXR1, PRDX4, GTF2I, STK25, DUOX2, APOE, GSS, NOX4, EPX, SOD2, GSTZ1, PRDX5, GPX7, GPX3, GCLC, KRT1, SCARA3, PRDX6, PXDN, SOD1, GPX2, FTH1, CAT, HMOX1, ACTB, SRXN1, DUOX1, PRDX1, PDLIM1, PREX1, SFTPD, TTN, GPX6, SQSTM1, MBL2, PRNP, TPO, PRDX3, PTGS2, GPX1, PTGS1, FOXM1, SIRT2, ALOX12, CYGB, DHCR24
Column: 204_2021_3032_MOESM1_ESM.docx-0-Gene_Symbol
Caption: Supplementary file 1 (DOCX 367 KB)

Genes (11): SOD2, PTGS2, GPX4, SELENOS, PRDX5, CAT, GPX2, UCP2, CCL5, MPV17, MGST3
Column: 204_2021_3032_MOESM1_ESM.docx-1-Symbol
Caption: Supplementary file 1 (DOCX 367 KB)

Genes (9): SELENOS, MT3, GPX4, PTGS1, MPO, CCL5, SOD2, GPX2, NOS2
Column: 204_2021_3032_MOESM1_ESM.docx-2-Symbol
Caption: Supplementary file 1 (DOCX 367 KB)

Paper: PMC8166691
